Paper: PMC9000134 (part 4 of 4)
Source: Rummagene, which extracts columns of genes from supplementary tables. Genes are given as human symbols even where the study used another organism, and not in the table's order.

Column: pcbi.1010013.s002.xlsx-B_Y2H-SI_disMut_edgotypes-GeneSymbol; pcbi.1010013.s002.xlsx-B_Y2H-SI_disMut_edgotypes-HGNC_ID
Genes (99): ACTB, ACTG1, ACTN1, ACTN2, ACTN4, ASPA, CALM1, CALM2, CALM3, CCND2, CDC42, CRYAA, CRYBB2, CSNK2A1, DES, DLD, EBF3, EIF2B2, EMD, EYA1, EZH2, FBP1, GFAP, GJA8, GJB1, GJB2, GMPPB, GNAI3, HBA1, HBA2, HBB, HBD, HBG2, HPRT1, HSPB8, IFT27, IKZF1, KCNA1, KCNJ2, KLF1, KRT1, KRT14, KRT16, KRT25, KRT5, KRT6A, KRT6B, LEMD3, LIG4, MAP2K2, MAPK1, MAT1A, MAX, MID1, MIP, NCF1, NDUFS3, NEFL, NR0B1, NR5A1, NRAS, NUBPL, PAX6, PCYT1A, PIK3CD, PIK3R1, POLE, POLR1C, PPP1CB, PPP2CA, PPP2R1A, PPP2R5D, PRKAR1A, PRKRA, PROP1, PRPS1, PSEN1, PYGM, RAB27A, RAC2, RIT1, RRAS2, SEC23B, SHOX, SIX1, SMAD2, SMAD4, SMARCB1, SMN1, SNAP29, STAMBP, SULT2B1, TBX6, TINF2, TNNT2, TPM3, VCP, XRCC2, XRCC4

Column: pcbi.1010013.s002.xlsx-C_Lit-SI_comMut_edgotypes-gene
Genes (1217): AANAT, ABCD1, ABCG5, ABCG8, ABI3, ABL1, ACBD3, ACKR3, ACTL6A, ACTN2, ACTN3, ACTR1B, ACTR5, ACY3, ADORA2A, ADRA1D, ADRA2A, ADRA2B, ADRA2C, AFF4, AGER, AGT, AHR, AHSP, AIMP1, AKR7A2, AKR7A3, ALOX12B, AMFR, AMOT, ANAPC7, ANKS6, ANXA2, AP4M1, APH1A, APLNR, APOH, APPL1, AQP1, AQP6, AQR, ARFGEF1, ARHGAP1, ARHGAP15, ARHGEF11, ARHGEF19, ARID1A, ARIH2, ARL16, ARPC1B, ARRB1, ASAP2, ASB15, ASPSCR1, ATF3, ATF4, ATF5, ATG12, ATG4B, ATG7, ATL2, ATP5F1A, ATP5F1B, ATP5PF, ATP5PO, ATP6V1C2, ATP6V1G1, ATP7B, ATP8B4, ATXN1, AVPR1A, AXIN1, AZIN2, BAG3, BARD1, BBS1, BBS9, BCAR3, BCAS2, BCL2, BCL2A1, BCL2L10, BCL6, BCL9, BCORL1, BFAR, BFSP2, BID, BIRC2, BIRC3, BIRC7, BMP1, BMP2, BMP4, BMPR1A, BNIP3, BOLA1, BRCA2, BTBD1, BTBD2, BTG1, BUD13, BYSL, C1QTNF8, C1QTNF9, C1QTNF9B, C3, CABIN1, CACNA1C, CACNA1I, CALML3, CAMK2B, CAMK2D, CANX, CAP2, CAPN1, CASP7, CASP9, CATSPER1, CATSPER2, CAVIN2, CAVIN3, CBR3, CBX4, CBX8, CCL11, CCL13, CCL16, CCL17, CCL24, CCL8, CCNB2, CCNE2, CCNT1, CCR5, CD180, CD226, CD244, CD2AP, CD2BP2, CD48, CD80, CDC16, CDC20B, CDC23, CDC25C, CDC37, CDC50B, CDH5, CDK13, CDK18, CDKN1A, CDKN1B, CDON, CDT1, CEACAM1, CEACAM6, CEBPD, CENPC, CEP152, CEP192, CFB, CFH, CFI, CFLAR, CHAF1B, CHD3, CHD4, CHFR, CHM, CHML, CHMP6, CHRAC1, CHRFAM7A, CHRM3, CHRM5, CHRNA5, CHUK, CKMT1B, CLEC1A, CLGN, CLIP1, CLK3, CLNK, CLOCK, CNKSR1, CNNM2, CNNM3, CNR2, COL4A1, COL4A2, COL5A1, COPG1, COX4I1, CRADD, CRK, CRNKL1, CRTC2, CRX, CRYBB2, CRYBB3, CRYGC, CSF1R, CSF2, CSF2RB, CTDP1, CTNNA3, CUL4A, CWC22, CYFIP1, CYSLTR1, CYSLTR2, DAPK1, DBN1, DCC, DCP1B, DCUN1D3, DDX1, DDX39A, DDX5, DDX56, DEPDC5, DES, DFFA, DGCR8, DHX16, DIS3L, DLAT, DLST, DNAAF11, DNAJA4, DNAJB11, DNAJC11, DNAJC15, DNAL4, DNMBP, DNMT1, DOCK2, DOT1L, DPYSL5, DR1, DRAXIN, DRD2, DRD4, DROSHA, DSG1, DUSP16, DVL2, DYNC2I1, DYRK4, DZIP3, E2F1, E2F2, E2F5, ECH1, EED, EEF1B2, EFEMP2, EFNA1, EFNB3, EFS, EGF, EHMT1, EIF2S3, EIF3B, EIF3CL, EIF3F, EIF4E1B, ELF2, ELL2, EME1, EME2, EP300, EP400, EPAS1, EPC1, EPHA4, EPHA7, EPOR, EPRS1, ERBB3, ERBIN, ERCC2, ERCC4, ERI1, ERRFI1, ESR1, ESYT3, ETFA, EXOC8, EXOSC10, EXOSC5, EXOSC6, EXOSC7, EXOSC9, EYA1, EZH2, EZR, F2, FAAP24, FAM20A, FAM20C, FANCD2, FANCI, FANCM, FARSB, FAS, FBLIM1, FBN1, FBP1, FBXL5, FBXL6, FBXO2, FBXO4, FBXO6, FBXW8, FBXW9, FCGR1A, FCGR2C, FCGRT, FEN1, FERD3L, FFAR2, FGA, FGF23, FGFR2, FGG, FHL2, FHL3, FIGLA, FKBP8, FLNA, FLRT3, FLT4, FN1, FOXD2, FOXD4, FOXD4L1, FOXH1, FOXK1, FOXK2, FOXO1, FOXO3, FRK, FYCO1, FZD4, FZD6, GABBR1, GABBR2, GABPB2, GALR1, GATAD2A, GATB, GDF5, GEMIN6, GFAP, GFI1, GGA2, GH1, GHR, GIMAP2, GIMAP7, GINS1, GIP, GIPR, GJB2, GLMN, GLRX3, GLRX5, GMNN, GP5, GP9, GPANK1, GPN2, GPR39, GPSM2, GRAP2, GRB10, GRB14, GRPEL1, GSC2, GSPT2, GSTA2, GSTA5, GSTM3, GSTM4, GSTM5, GTF2B, GTF2E1, GUCY1A1, H2AC15, H2BC13, H3-4, H3-5, H3C1, HBEGF, HBQ1, HDAC1, HDAC3, HDAC4, HESX1, HEXA, HGF, HGS, HHIP, HIC2, HIF1AN, HJURP, HLA-A, HLA-B, HLA-C, HLA-DMA, HLA-DMB, HLA-DOA, HLA-DOB, HLA-DQB1, HLA-DRA, HLA-DRB1, HLA-DRB3, HLA-E, HLA-F, HLA-G, HNRNPCL1, HNRNPCL2, HOMER3, HOXB9, HOXC5, HOXC9, HOXD4, HSF1, HSPA1A, HSPA1L, HSPA2, HSPA4, HSPA6, HTR2A, HTR2B, HTR2C, HTR3B, HTR3C, HTR3D, HTR4, HUS1, ICAM1, ID1, ID3, IDH3G, IFIT1, IFIT1B, IFIT2, IFIT3, IFNA1, IFNA21, IFNGR1, IFT27, IFT46, IFT70A, IFT74, IFT81, IGFBP1, IHH, IL10RA, IL12B, IL1R1, IL20RA, IL22RA1, IL2RA, IL2RB, IL33R, IL4R, IL5RA, IL6, IL6R, IL6ST, IL7, IL7R, ILF3, IMPA2, INCENP, INPP5B, INPPL1, INSC, IPO13, IRAK1, IRAK2, IRAK4, IRF8, IRX6, ISG15, ISL1, ISX, ITGA2, ITGA4, ITGA5, ITGAL, ITGAX, ITGB3, ITGB4, ITGB5, ITGB7, JAK2, JAM2, JDP2, KANK2, KAT2B, KATNB1, KATNBL1, KBTBD7, KBTBD8, KCNA10, KCNA3, KCNJ15, KCNJ16, KDR, KIF23, KIR2DL1, KIR2DL2, KIR2DL3, KIR2DS4, KIR3DL1, KIR3DL2, KISS1R, KIT, KLC4, KLHL21, KLHL25, KLHL5, KMT2A, KMT2B, KMT2C, KMT2D, KNL1, KRR1, KRT1, KRT16, KRT17, KRT19, KRT2, KRT20, KRT24, KRT25, KRT26, KRT27, KRT28, KRT3, KRT31, KRT32, KRT33B, KRT34, KRT35, KRT37, KRT38, KRT39, KRT4, KRT40, KRT5, KRT6A, KRT6B, KRT6C, KRT71, KRT72, KRT73, KRT74, KRT75, KRT76, KRT77, KRT78, KRT79, KRT80, KRT81, KRT82, KRT83, KRT86, LAGE3, LATS2, LCK, LHX4, LIG4, LILRB1, LILRB2, LMAN1, LMNB2, LNX2, LPAR3, LRCH3, LRP6, LRPAP1, LRRC32, LRRC4, LRRC8B, LRRC8E, LRSAM1, LTBP2, LY86, LYRM4, MAD1L1, MALT1, MAML1, MAP1LC3B2, MAP3K1, MAP3K4, MAP3K5, MAP4K1, MAP4K2, MAPK11, MAPK6, MAPKAPK2, MAST4, MAVS, MCM4, MCM5, MCM7, MDM4, MEOX1, MEOX2, MICA, MICAL1, MICAL3, MICALL1, MICALL2, MID2, MIP, MKI67, MKKS, MLH1, MLKL, MLLT1, MLLT6, MLPH, MMP14, MMP9, MNT, MOS, MPHOSPH6, MPHOSPH8, MPP7, MRPL18, MRPL38, MRPL44, MRPL50, MRPL9, MRPS18B, MSH3, MSH4, MSH5, MSH6, MST1R, MSTN, MSX2, MTA1, MTDH, MTMR12, MTMR6, MTMR7, MTNR1A, MTNR1B, MUS81, MYBPC1, MYBPC2, MYH9, MYLK, MYLK2, MYO10, MYO19, MYO5B, MYO5C, MYOM2, MYRIP, NAP1L1, NAP1L3, NBR1, NCAPG, NCF2, NCOA2, NCOA3, NCOR2, NCR3, NCR3LG1, NDC80, NDUFA7, NDUFS2, NDUFS7, NECTIN2, NECTIN4, NEDD9, NEGR1, NEK1, NEK11, NEK2, NEK5, NEK9, NEO1, NES, NEUROG3, NFATC1, NFKB1, NGF, NGFR, NHEJ1, NHERF2, NIFK, NIPSNAP2, NKX3-1, NLRP1, NLRP2, NME3, NME7, NOB1, NOM1, NOP56, NOTCH1, NOTO, NOVA1, NPM2, NR1I2, NR5A1, NRBP1, NSL1, NSMCE1, NSMCE3, NTN3, NTSR1, NUCLEOLIN, NUF2, NUFIP1, NUMA1, NUP133, NUP153, NUP58, NUP62, NUP98, OAZ1, OPRK1, ORAI1, ORC3, ORC4, ORC5, OSGEP, OSMR, OTUB1, OVOL2, OXSR1, OXTR, P4HB, PABPC1, PACSIN1, PACSIN2, PACSIN3, PARD3, PARD6B, PARVG, PBK, PBX1, PCCA, PCOLCE, PCSK9, PDCD1, PDCD1LG2, PDCD6, PDGFRB, PDHX, PDLIM7, PELO, PES1, PEX3, PEX6, PFKM, PGAM2, PGBD1, PGGT1B, PHC2, PHLPP1, PIAS4, PIDD1, PIH1D1, PIK3CA, PIK3CB, PIK3CD, PIK3R3, PIK3R4, PITX1, PKD2, PLAUR, PLCG1, PLCG2, PLXNB1, PLXNB2, PLXNC1, PMF1, PMS1, PMS2, PNO1, PNRC1, POLD1, POLE, POLE2, POLE4, POLG, POLG2, POLR1A, POLR1B, POLR1C, POLR2A, POU5F1, POU6F2, PPARA, PPARG, PPIL1, PPP1CB, PPP1R13B, PPP1R15A, PPP1R15B, PPP1R3B, PPP1R9A, PPP2R3A, PPP2R5E, PPP4R1, PRDM14, PRIM1, PRIMPOL, PRKAA2, PRKAG3, PRKAR1B, PRKCE, PRKCQ, PRKDC, PRKN, PRKRA, PRKX, PROP1, PSD, PSIP1, PSMB1, PSMB10, PSMB3, PSMB4, PSMB5, PSMB6, PSMB7, PSMB8, PSMB9, PSMC3, PSMD13, PSMD3, PSMD9, PTK2B, PTPRN, PTPRS, PTPRT, PTPRZ1, PVR, PXN, PYDC2, PYGB, PYGO1, QRSL1, RAB11FIP1, RAB19, RAB35, RAB3D, RABEP1, RABGGTA, RAD1, RAD18, RAD23A, RAD51B, RAET1E, RAET1G, RAET1L, RAI14, RALBP1, RAMAC, RANBP2, RANGAP1, RAP1GAP, RARG, RARS1, RASA1, RASAL3, RASSF1, RASSF3, RASSF5, RBAK, RBL2, RBM47, RBSN, RCOR2, REN, RERE, RET, REV1, RFX5, RGL3, RGS14, RHOU, RHOXF2, RICTOR, RIGI, RILP, RILPL1, RING1, RIPK3, RMI1, RNF111, RNF125, RNF126, RNF13, RNF138, RNF144A, RNF181, RNF19B, RNF25, RNF26, RNF43, RNMT, RPA1, RPF2, RPGR, RPGRIP1, RPH3AL, RPP30, RPP38, RPS14, RPS6KA4, RRP1, RRP1B, RRS1, RSPO1, RUSC2, RWDD3, RXRB, S100A3, S100A7, S100A7A, S100Z, SAP30, SCNN1A, SCNN1B, SCNN1G, SCRIB, SDHA, SEC23A, SEC23B, SEC24D, SEH1L, SEMA4A, SEMA7A, SENP2, SERGEF, SETD1A, SF3A2, SFMBT2, SFPQ, SH2B1, SH2B3, SH2D1B, SH2D3C, SH2D4A, SH3D19, SHARPIN, SHC1, SHC2, SHC4, SHD, SHMT2, SHQ1, SIRPG, SKA1, SKA3, SKI, SKIL, SLC15A3, SLC15A4, SLC7A5, SLU7, SMARCAL1, SMC2, SMC4, SMG8, SMG9, SMURF2, SNAI1, SNAP29, SNRPA, SNUPN, SNX5, SOCS2, SORCS3, SPEN, SPRY2, SPTLC1, SPTLC3, SRGAP1, SRPRB, SRSF4, SRSF9, SSTR3, STAG1, STAT2, STING1, STK38, STK4, STOM, STON2, STRN, STRN3, STX11, STX16, STX17, STX1A, STX8, STXBP5L, SULT1B1, SULT1C3, SULT2A1, SUPT16H, SYTL1, SYTL4, SYTL5, TAB1, TAF11, TAF4, TAF5, TAP1, TAP2, TARS1, TARS3, TAX1BP1, TBKBP1, TBX15, TBX22, TBX6, TCF3, TCF7L2, TEAD3, TEAD4, TECPR1, TERF2IP, TES, TFRC, TGFB1, TIMM10B, TINF2, TIRAP, TJP3, TLR1, TLR10, TLR3, TLR6, TNFRSF10A, TNFRSF10B, TNFRSF11A, TNFRSF11B, TNFRSF13B, TNFRSF14, TNFRSF1A, TNFRSF1B, TNFRSF6B, TNFSF10, TNFSF11, TNFSF14, TNIP1, TNKS, TNKS2, TNNT1, TNRC6A, TNRC6C, TP53RK, TPCN2, TRAF1, TRAF3, TRAF3IP3, TRAPPC5, TRIB3, TRIL, TRIM17, TRIM31, TRIM33, TRIM38, TRIM41, TRIP13, TRIP6, TRPC1, TRPV5, TSG101, TTR, TUBB1, TUBGCP2, TUBGCP5, TXK, TXNDC5, TYK2, UBA1, UBA2, UBA7, UBD, UBE2E1, UBE2J2, UBE2U, UBQLN4, UBXN6, UBXN8, UHRF1, UIMC1, ULBP1, ULBP2, ULBP3, ULK2, UPF2, UPF3A, UQCRC1, UQCRC2, UQCRFS1, USP17L2, USP17L29, USP18, UVRAG, VAV2, VAV3, VDR, VENTX, VGLL1, VGLL2, VPS16, VPS25, VPS26B, VPS33A, VRK2, WDR12, WDR24, WDR4, WDR59, WNK1, WNK4, WWTR1, XCL1, XCL2, XIAP, XPC, XRCC1, XRCC2, XRCC4, YBX3, ZBTB1, ZBTB10, ZBTB12, ZBTB24, ZBTB25, ZBTB4, ZBTB42, ZBTB47, ZBTB48, ZBTB49, ZBTB5, ZBTB9, ZCCHC8, ZFYVE9, ZHX2, ZIM2, ZKSCAN3, ZKSCAN4, ZKSCAN7, ZKSCAN8, ZMYND8, ZNF165, ZNF175, ZNF19, ZNF202, ZNF212, ZNF24, ZNF260, ZNF263, ZNF264, ZNF276, ZNF286A, ZNF3, ZNF317, ZNF319, ZNF329, ZNF343, ZNF35, ZNF394, ZNF426, ZNF438, ZNF445, ZNF446, ZNF473, ZNF48, ZNF485, ZNF497, ZNF526, ZNF547, ZNF552, ZNF572, ZNF578, ZNF580, ZNF629, ZNF639, ZNF648, ZNF655, ZNF71, ZNF710, ZNF76, ZNF768, ZNF774, ZNF792, ZNF835, ZNF837, ZNRF1, ZNRF2, ZSCAN12, ZSCAN22, ZSCAN30, ZSCAN32, ZXDA, ZXDC, ZYX

Column: pcbi.1010013.s002.xlsx-D_Lit-SI_disMut_edgotypes-GeneSymbol; pcbi.1010013.s002.xlsx-D_Lit-SI_disMut_edgotypes-HGNC_ID
Genes (312): ABCD1, ABL1, ACTB, ACTG1, ACTN1, ACTN2, ACTN4, AGT, ALOX12B, AP4M1, APC, APP, ASPA, ATP7B, ATP8B1, ATRX, B2M, BAG3, BARD1, BBS1, BBS5, BBS7, BCKDHA, BCKDHB, BMPR1A, BRAF, BRCA1, BRCA2, BTK, C1R, C1S, CACNA1C, CBL, CCND2, CDC42, CDK13, CDKN1C, CFH, CHD4, CHD7, CNNM2, COL4A1, CREBBP, CRYAA, CRYBB2, CSF1R, CSNK2A1, CTBP1, CTLA4, DCTN1, DDX3X, DES, DHH, DIABLO, DICER1, DKC1, DLD, DNAAF11, DNAJB6, DNM2, EDNRB, EFEMP2, EFTUD2, EGFR, EIF2B2, EIF2B5, EMD, EP300, ERCC2, ETFA, EXOSC3, EXOSC9, EYA1, EZH2, F2, F7, FBLN5, FBN1, FBP1, FGA, FGF23, FGFR1, FGFR2, FGFR3, FLCN, FLNA, FN1, FOXC1, FOXP1, FOXP3, FUS, FYCO1, FZD4, GABBR2, GAN, GFAP, GH1, GJA8, GJB1, GJB2, GMPPB, GNAI3, GNB1, GP1BA, GP9, HBA1, HBA2, HBB, HBD, HBG2, HEXA, HEXB, HJV, HPRT1, HRAS, HSPB1, HSPB8, IFNGR1, IFT27, IGF1R, IKBKB, IKZF1, IL2RG, IL7R, INSR, IRF6, ITGA2B, ITGB2, ITGB4, KCNA1, KCND3, KCNJ10, KCNJ2, KIT, KITLG, KLHL7, KMT2A, KMT2D, KRIT1, KRT1, KRT14, KRT16, KRT17, KRT25, KRT5, KRT6A, KRT6B, LDLR, LEMD3, LIG4, LMNA, LRRK2, MAF, MAFB, MAP2K1, MAP2K2, MAPK1, MAT1A, MAX, MCCC1, MCCC2, MEF2C, MEFV, MEN1, MFN2, MID1, MIP, MKKS, MLH1, MSH2, MSH6, MSN, MTM1, MTOR, MYH9, NAA10, NCF1, NDP, NDUFA2, NDUFS1, NDUFS2, NDUFS3, NDUFS7, NDUFV1, NEFL, NLRP3, NOTCH1, NPC1, NPHP3, NR0B1, NR5A1, NRAS, NSMCE3, NTRK1, NUBPL, NUP107, OCRL, ORC4, PAFAH1B1, PAX3, PAX6, PCCA, PCCB, PCSK9, PDGFB, PDHA1, PEX1, PEX6, PIK3CA, PIK3CD, PIK3R1, PIK3R2, PKD1, PMS2, POLE, POLG, POLR1C, PPP1CB, PPP2CA, PPP2R1A, PPP2R5D, PRKAG2, PRKAR1A, PRKCG, PRKN, PRKRA, PROP1, PRPF3, PRPS1, PSEN1, PSMB8, PYGM, RAB27A, RAB7A, RAC2, RAD21, RAD51, RAF1, RANBP2, RB1, RBCK1, RERE, RET, RIT1, RNASEH2B, RPGR, RPS6KA3, RRAS2, SCNN1B, SDHB, SEC23B, SEPTIN9, SERPINC1, SH2D1A, SHH, SHOC2, SIX1, SKI, SMAD2, SMAD4, SMARCA4, SMARCAL1, SMARCB1, SMC1A, SMC3, SMN1, SNAP29, SOD1, SOS1, SPTLC1, STAMBP, STAT1, STAT3, STIM1, STK11, STXBP2, SULT2B1, TARDBP, TBK1, TBL1XR1, TBX6, TGFB1, TGFBR1, TGFBR2, TIA1, TINF2, TNFRSF1A, TNNI3, TNNT2, TP53, TP63, TPM1, TPM2, TPM3, TRIM32, TTR, TUBA1A, TUBB, TUBB2A, TUBB3, TWIST2, UBE2A, UQCRC2, UQCRQ, VAPB, VCP, VHL, VRK1, WAS, XRCC2, XRCC4, ZAP70
